Source: Rummagene, which extracts columns of genes from supplementary tables. Genes are given as human symbols even where the study used another organism, and not in the table's order.

Genes (7): GAPDH, IL10, IL4, IL6, NOS3, PRKG1, VEGFA
Column: IDRD_28_1902021.nxml--Unnamed_0
Caption: CT method. The mean gene expression level was calculated from 3 duplicate samples. The **Table 1**  The sequences of primers used in this studyGAPDHIL-1βIL-6VEGFPKAPKGIL-10IL-4eNOS

Paper: PMC8118460
